Source: Rummagene, which extracts columns of genes from supplementary tables. Genes are given as human symbols even where the study used another organism, and not in the table's order.

Genes (36): ADAM17, ADK, ARNT, ARSD, AZU1, BTG3, CAMK1D, CDK1, CEP68, CTSL, DNAJA4, EIF1AY, EPHB4, IKBIP, IKZF1, IRAG1, NEDD1, NUP214, NUP50, OSBPL1A, OSGIN2, PFKP, PKNOX1, PLXDC2, PPP1R12B, PXYLP1, RNASE3, RPH3A, SLC16A6, SLC25A37, TPI1, TSPYL2, USP9Y, YBEY, ZFAND2A, ZFY
Column: 13613_2024_1364_MOESM2_ESM.xlsx-ModelProbesets-Symbol

Paper: PMC11358370
